Source: Rummagene, which extracts columns of genes from supplementary tables. Genes are given as human symbols even where the study used another organism, and not in the table's order.

Genes (16): AFG3L2 ATN1 ATXN1 ATXN3 ATXN7 CACNA1A ITPR1 KCNC3 KCND3 NOP56 PDYN PPP2R2B PRKCG SPTBN2 TBP TTBK2
Column: acn30002-0202.nxml--Unnamed_0
Caption: Index cases were divided into two groups: polyQ-SCAs and other known SCAs (Table**1**)  Characteristics of patients (446 index patients and 509 relatives) with autosomal dominant ataxias casesPOlyQ SCASCA1SCA2SCA3SCA6SCA7SCA17DRPLASubtotalOther SCASCA5SCA11SCA12SCA13SCA14SCA15SCA22SCA23SCA28SCA31SCA32SCA36Total

Paper: PMC4338960
